Paper: PMC12893154
Gene lists read by software from the paper's tables and supplementary files (Rummagene). Names were converted to human gene symbols, whatever the organism studied; row order is not kept.

Column: IRNF_48_2626857.nxml-Table_1-Gene
Genes (13): HLA-DQB1 TGFB1 VEGFA TNF PPARGC1A DPP4 INSR IGF1 ABCA1 CAT CTLA4 PPARG MMP2
